Paper: PMC11541566
Gene lists read by software from the paper's tables and supplementary files (Rummagene). Names were converted to human gene symbols, whatever the organism studied; row order is not kept.

Column: 41467_2024_53917_MOESM4_ESM.xlsx-SV_Junction_Properties-target_region
Genes (5): PRKG1, MAGI2, FHIT, NEGR1, WWOX
